Gene lists read by software from the paper's tables and supplementary files (Rummagene). Names were converted to human gene symbols, whatever the organism studied; row order is not kept.

Genes (10): AKT1, CXCL8, EGFR, IL6, MMP9, NFKB1, TGFB1, TNF, TP53, VEGFA
Column: BMRI2016-4130861.nxml--HGNC_gene_ID; BMRI2016-4130861.nxml--Gene_symbol
Caption: genes ordered by the number of term annotations are shown in Tables 2 and **3**  The top ten genes ordered by the number of term annotationsTP53TNFIL6VEGFATGFB1EGFRMMP9AKT1NFKB1CXCL8

Paper: PMC5011202
